Paper: PMC10627514
Source: Rummagene, which extracts columns of genes from supplementary tables. Genes are given as human symbols even where the study used another organism, and not in the table's order.

Column: elife-79156-supp4.csv--Gene_name
Caption: Transcription factors associated with each cluster
Genes (127): HOXB2 HEYL HOXD9 MEIS1 ENO1 NR3C2 JUN IRF2 HOXA9 MSX1 MYCL TRPS1 MYCN GATA2 TCF7L2 TFAP2B DACH1 HIF1A CSRNP3 TSHZ1 MAF HOXC9 HOXA13 ZFHX4 MLX HOXA4 HOXA5 HOXB8 TFDP2 TBX20 NFIB KLF6 HES5 PBX1 PBX3 HMX2 PROX1 TCF21 EBF3 PRDM2 ZFHX3 PLSCR1 NHLH1 HOXA3 HMX3 TBX3 EBF2 FOS HAND2 HOXB5 SMAD5 NR2C2 RARB AFF3 PRRX1 DLX5 SOX8 HOXC4 ETS1 SALL1 ISL1 HOXA10 GABPA ASCL1 EBF1 ADNP CREBL2 ATOH8 FOXO1 TBX2 EPAS1 CASZ1 E2F6 HOXA11 ZEB2 HOXB9 TWIST1 HOXA7 TCF12 MAFK HOXD8 MYT1L CUX2 ETV1 BCL11A ZBTB38 BARX1 TSHZ2 MYC KLF7 HIVEP1 AHR NFIX TEAD1 NFIA RBPJ SOX4 HLF XBP1 SOX10 NR2F2 TFAP2A HIC1 ZBTB24 EGR1 ZBTB18 HOXB7 PKNOX1 DLX1 SMAD1 TCF3 PITX1 MYBL1 DLX6 HOXB4 MAFB ZEB1 HOXC10 SOX5 SCX RORA ATF4 ETV5 HOXD10 ELK3 SNAI1 RXRG

Column: elife-79156-supp2.xlsx-Sheet1-Gene_name
Caption: cell–cell signaling [GO:0007267], transcription regulation [DNA-binding transcription factors; GO:0003700], or transcription factor binding [GO:0008134] (**Supplementary file 2**)  Signaling pathways and transcription factors enriched in vagal and sacral neural crest-derived cells
Genes (354): MAML2 CTCFL P4HB PREX2 CEP55 SCAP NDRG1 LRPAP1 MSH6 RXRG E2F8 HOXC6 SIVA1 ARHGAP42 TGFBR2 CENPF ARF6 PDIA3 SHCBP1 MPC2 PDZD11 HOXA6 SNCA SLC6A2 CTNNA1 HOXA9 PPP1R1C SGK3 ARHGEF10 ZFP36L1 PAG1 CALM2 HEYL EIF4EBP1 DAB1 RASL11B ZFYVE19 SKP2 RANGAP1 CFC1 TIMP3 TRAIP CMTM3 PRNP SDE2 VIM KLF6 MSH2 ARHGAP5 HADH PSCA GPR37L1 GAPDH LGMN PHPT1 NCALD RASSF1 TAX1BP3 ANK3 RAPGEF2 GPC4 TWSG1 ERLIN2 LAMP1 ZFP36L2 ROCK2 HSPD1 PPP1R12A HOXB7 CDH6 TMEM14A NR2F2 ITGB8 SYT9 RASSF2 IFT20 HES5 JAG1 CPAP AFAP1L2 RHEB GAB1 PRKCD DLX5 RGS7BP SASH1 NDUFA13 ROCK1 ZEB2 MMD2 RELN SREBF1 ATOH8 LBH ARHGAP19 CCNA2 SEC14L1 FYN HMGB2 SRGAP1 YBX3 SHISA3 HELLS FARP2 OXSR1 DAG1 RACGAP1 SERINC3 ITGB1 CIB1 TFAP2A ADGRG6 ANGPTL1 ITSN1 RPA4 TGFB3 CD81 HOXB9 RPS7 RCAN3 SFRP1 DHH TXNDC17 RASSF9 KIF14 GPR162 PLK1 AP3B1 DNA2 NDC80 TFDP2 RAMP3 RPL37 AHR SPDL1 FSTL3 RNF13 ITGAV PLCD1 ATAD5 CGNL1 PLXND1 CDH11 SFRP2 SFRP5 NPB AGRN CALR NCAPG2 MYO9B SMARCC1 DUSP1 INSIG1 ARHGAP18 ACTB PBK MEF2C NKD1 CDK1 MCF2L HDAC4 GCLM FGF12 TSKU CHMP6 GRAMD4 NUCKS1 SEMA3C FERMT2 NONO LEF1 TIAM1 DOCK1 VEGFC CCN1 ARHGEF7 RAC1 NENF DTNBP1 FBXO9 HOXB8 PCNT RNF149 DLX1 NPC2 IL1RAP GNG5 TFDP1 VGLL4 PTPN13 IL6ST IRF8 TNC MAD2L1 ADAM10 DEPDC7 GRIK3 ANXA6 ITGB5 CDC20 WBP1L IGFBP4 RASGEF1A LPAR1 GNAI3 KPNB1 MELK ASB5 MAPK9 LIMD1 ASPM TIPE1 DACT1 DEPDC1 FZD3 BRCA1 BRD8 AFF3 SNX3 TRIM59 SFPQ HMGCR NOTCH1 LTBP1 CLSPN GNA12 PDGFA ADAMTS20 RTKN2 JAK1 GPC1 HNRNPU RAB5A IQGAP1 TRIB2 TPT1 PTN GADD45B RGL1 FOS TTK RPS20 RAP1B HSP90AA1 SIPA1L1 LIFR PLXNB2 TRABD2B ARHGAP11A RASSF8 THRAP3 NGF PMEPA1 SOX2 RUVBL1 TNFSF10 ITGA6 VLDLR ECT2 PLPP3 CNP ETS1 RPS15 ARHGAP29 PTPN12 GLIPR2 IGSF11 ERBB3 PLEKHF1 CIT KRAS GRK5 CBX5 TULP3 MYO6 DEPDC1B GKAP1 CTNNAL1 TRIP13 BANK1 ARHGAP12 CTNS NRARP PRDM16 YWHAQ KAT2B BUB1B BUB1 ENO1 DKK3 SPTBN1 PARP1 SOX10 LFNG HMGN3 JUN ARRDC3 FRZB RPS12 NLGN4X TGFBR3 BCL2L10 TSPAN14 EGR1 IL1RAPL2 TCF7L2 HMGB1 FAIM MSX1 EZH2 AIDA SKI EGF CNTN2 TSPAN6 TICRR FIBIN FOXM1 EFNB1 OLFM1 HTRA1 WAS YWHAH CCN2 PHLDA2 ERBB2 TUB DLX2 LMO4 RUVBL2 LRRC4C RAB4A SREBF2 GPSM2 HDGF DUSP7 ROR1 LSS LGALS3 PACSIN2 SOX5 EDNRB RALB DDR2 SOD1 MBP RPL22 FABP7 CHCHD2 FZD4 TMCO1 CYBA UACA SUFU
